Paper: PMC8967996
Gene lists read by software from the paper's tables and supplementary files (Rummagene). Names were converted to human gene symbols, whatever the organism studied; row order is not kept.

Column: fimmu-13-838891.nxml--Protein_Accession
Caption: to quantitatively identify target proteins. A total of 19 proteins were quantitatively identified ( **Table 1**)  Verification results of target proteinsP08238HSP90AA1HSPA8Q14643MYLKSTIM1LYNMAPK14SRCP19105MYL9ROCK2ACTN4MMP9PRKCBVCLACTN1PECAM1ITGAM
Genes (16): HSPA8 LYN SRC ACTN1 MAPK14 PRKCB HSP90AA1 VCL MYL9 PECAM1 MMP9 STIM1 ACTN4 ITGAM MYLK ROCK2
